Paper: PMC6824257
Source: Rummagene, which extracts columns of genes from supplementary tables. Genes are given as human symbols even where the study used another organism, and not in the table's order.

Column: supp_mcs.a004218_Supplemental_Tables.xlsx-Table_S1-Table_S1_156_cancer_predisposition_genes_analyzed_in_NCT02530658
Caption: Supplemental Material
Genes (153): AIP AKT1 ALK ANKRD26 APC ATM AXIN2 BAP1 BARD1 BLM BMPR1A BRAF BRCA1 BRCA2 BRIP1 BUB1B CBL CDC73 CDH1 CDK4 CDKN1B CDKN1C CDKN2A CEBPA CHEK2 CREBBP CTC1 CTR9 CYLD DDB2 DICER1 DIS3L2 DKC1 EGFR EP300 EPCAM ERCC1 ERCC2 ERCC3 ERCC4 ERCC5 ERCC6 ERCC8 ETV6 EZH2 FANCA FANCB FANCC FANCD2 FANCE FANCF FANCG FANCI FANCL FANCM FH FLCN GATA2 GPC3 GREM1 HABP2 HRAS KIT KRAS LIG4 LZTR1 MAP2K1 MAP2K2 MAX MC1R MEN1 MET MLH1 MRE11 MSH2 MSH6 MUTYH NBN NF1 NF2 NHP2 NOP10 NRAS NSD1 PALB2 PAX5 PDGFRA PDGFRB PHOX2B PIK3CA PMS2 POLD1 POLE POLH POT1 PRKAR1A PTCH1 PTCH2 PTEN PTPN11 RAD50 RAD51C RAD51D RAF1 RB1 RECQL4 REST RET RIT1 RPL11 RPL35A RPL5 RPS10 RPS17 RPS19 RPS24 RPS26 RPS7 RTEL1 RUNX1 SBDS SDHA SDHAF2 SDHB SDHC SDHD SH2B3 SH2D1A SHOC2 SLX4 SMAD4 SMARCA4 SMARCB1 SMARCE1 SMO SOS1 SRP72 STK11 SUFU TERT TINF2 TMEM127 TP53 TSC1 TSC2 VHL WAS WRAP53 WRN WT1 XPA XPC XRCC2

Column: MCS004218Mac.nxml--Cancer_diagnosis
Caption: between the presence of heterozygous LOF variants in other RecQ helicases and pediatric cancer (**Table 3**)  Comparison of heterozygous RECQL4 LOF variants in pediatric cancer patients and the gnomAD noncancer cohortCarriersRECQLPan-cancer (all diagnoses)OsteosarcomaBLMWRNRECQL4Pan-cancer (all diagnosesa)RECQL5
Genes (5): BLM RECQL RECQL4 RECQL5 WRN
